Paper: PMC7902553
Source: Rummagene, which extracts columns of genes from supplementary tables. Genes are given as human symbols even where the study used another organism, and not in the table's order.

Column: main.nxml--Genes
Caption: and PRKACB fusions, ELF3 and ARID1B mutations are detected almost exclusively in eCCA subsets (**Table 2**)  Main genetic alterations and potential targeted therapies in BTCsiCCATP53KRASIDH1/2FGFR1-3ARID1ACDKN2A/BBAP1RNF43ERBB2/3PIK3CABRAFMETNTRK1-3SMAD4PRKACA/B
Genes (9): ARID1A, BAP1, BRAF, KRAS, MET, PIK3CA, RNF43, SMAD4, TP53
